Paper: PMC9182619
Gene lists read by software from the paper's tables and supplementary files (Rummagene). Names were converted to human gene symbols, whatever the organism studied; row order is not kept.

Column: polymers-14-02211.nxml--Unnamed_0; polymers-14-02211.nxml--Characteristics; polymers-14-02211.nxml--F_Code
Caption: was subjected into the different kinetic models to investigate the release pattern of drug (**Table 4**)  Kinetic profiling of methotrexate patchesK ± SDF1F2F3F4F5F6F7F8F9
Genes (7): ATP5PF, F2, F3, F5, F7, F8, F9
